Paper: PMC8799872
Gene lists read by software from the paper's tables and supplementary files (Rummagene). Names were converted to human gene symbols, whatever the organism studied; row order is not kept.

Column: mmc1.docx-0-Gene_name
Caption: Supplementary data 1
Genes (22): CCN1, CTCF, FZD2, G3BP2, GANAB, GAPDH, HOXA1, LATS1, MESD, MST1, NOLC1, OGFR, PLAAT3, POLR2D, PPIA, PRDX4, RPL13A, SETD7, SOX9, TOMM22, YAP1, ZDHHC18
